Source: Rummagene, which extracts columns of genes from supplementary tables. Genes are given as human symbols even where the study used another organism, and not in the table's order.

Genes (5): IL4 IFNA1 GAPDH IL10 IL6
Column: mmr-19-04-2591.nxml--Genes
Caption: IL-4, IL-6, IL-10, IL-12, IFN-γ and glyceraldehydes-3-phosphate dehydrogenase (GAPDH) were prepared as shown in **Table I**  Primers for reverse transcription-polymerase chain reaction analysisIL-4IL-6IL-10IL-12IFN-γGAPDH

Paper: PMC6423659
